Source: Rummagene, which extracts columns of genes from supplementary tables. Genes are given as human symbols even where the study used another organism, and not in the table's order.

Genes (6): CRP ESR1 NAAA IL6 ALB CYGB
Column: 40644_2025_833_MOESM1_ESM.docx-0-Suppl_Table_1_Comparison_of_metabolic_parameters_between_normal_and_abnormal_laboratory_findings

Paper: PMC11823125
